Paper: PMC6390008
Source: Rummagene, which extracts columns of genes from supplementary tables. Genes are given as human symbols even where the study used another organism, and not in the table's order.

Column: mmr-19-03-1509.nxml--Unnamed_0
Caption: top 5 upregulated and 5 downregulated mRNAs associated with lung cancer are listed in **Table III**  Top 5 up- and downregulated mRNAs associated with lung cancerTTRSLC5A10RAB37ITIH5IGFBP7GREB1CYP1A1CLSPNAREGBRCA1
Genes (10): AGT, ALDOC, BMF, CEACAM7, IL11, KCNJ16, NRAP, SMOC1, TF, TNS1

Column: mmr-19-03-1509.nxml--Downregulated_mRNAs
Genes (8): CEMIP, CORO1A, CYP1A1, GREB1, HMGCS2, HPDL, ID4, SP5

Column: mmr-19-03-1509.nxml--Genesymbol
Genes (10): AREG, BRCA1, CLSPN, CYP1A1, GREB1, IGFBP7, ITIH5, RAB37, SLC5A10, TTR
